Paper: PMC12481745
Source: Rummagene, which extracts columns of genes from supplementary tables. Genes are given as human symbols even where the study used another organism, and not in the table's order.

Column: 40246_2025_823_MOESM1_ESM.docx-3-Gene
Genes (25): ALB, ALDH1A1, ARGLU1, CALD1, CNN2, CRABP2, CSRP1, ECHDC1, GATAD2A, GFAP, HNRNPD, IK, LDHB, LSP1, MBD2, MBP, MNDA, PFKM, PFN1, PRDX1, RCC2, RPL14, SOD1, THRAP3, ZRANB2
